Paper: PMC7555856
Gene lists read by software from the paper's tables and supplementary files (Rummagene). Names were converted to human gene symbols, whatever the organism studied; row order is not kept.

Column: 41598_2020_74136_MOESM2_ESM.xlsx-Sheet-Genes
Caption: Supplementary Table
Genes (148): AKT1, AKT2, AKT3, ALK, AR, ARAF, ARID1A, ATM, ATR, ATRX, AXL, BAP1, BRAF, BRCA1, BRCA2, BTK, CBL, CCND1, CCND2, CCND3, CCNE1, CDK12, CDK2, CDK4, CDK6, CDKN1B, CDKN2A, CDKN2B, CHEK1, CHEK2, CREBBP, CSF1R, CTNNB1, DDR2, EGFR, ERBB2, ERBB3, ERBB4, ERCC2, ESR1, EZH2, FANCA, FANCD2, FANCD2OS, FANCI, FBXW7, FGF19, FGF3, FGFR1, FGFR2, FGFR3, FGFR4, FLT3, FOXL2, GATA2, GNA11, GNAQ, GNAS, H3-3A, H3C2, HNF1A, HRAS, IDH1, IDH2, IGF1R, JAK1, JAK2, JAK3, KDR, KIT, KNSTRN, KRAS, MAGOH, MAP2K1, MAP2K2, MAP2K4, MAPK1, MAX, MDM2, MDM4, MED12, MET, MLH1, MRE11, MSH2, MSH6, MTOR, MYC, MYCL, MYCN, MYD88, NBN, NF1, NF2, NFE2L2, NOTCH1, NOTCH2, NOTCH3, NRAS, NTRK1, NTRK2, NTRK3, PALB2, PDGFRA, PDGFRB, PIK3CA, PIK3CB, PIK3R1, PMS2, POLE, PPARG, PPP2R1A, PTCH1, PTEN, PTPN11, RAC1, RAD50, RAD51, RAD51B, RAD51C, RAD51D, RAF1, RB1, RET, RHEB, RHOA, RICTOR, RNF43, ROS1, SETD2, SF3B1, SH2D2A, SLX4, SMAD4, SMARCA4, SMARCB1, SMO, SPOP, SRC, STAT3, STK11, TERT, TOP1, TP53, TSC1, TSC2, U2AF1, XPO1
